Paper: PMC6342560
Gene lists read by software from the paper's tables and supplementary files (Rummagene). Names were converted to human gene symbols, whatever the organism studied; row order is not kept.

Column: NIHMS1517601-supplement-3.xlsx-Sheet1-Unnamed_1
Caption: of housekeeping gene GAPDH. The Taqman probes used in this study are listed in **Table S2**
Genes (7): DND1 GAPDH NANOS3 POU5F1 PRDM1 SOX17 TFAP2C
